Paper: PMC10643448
Gene lists read by software from the paper's tables and supplementary files (Rummagene). Names were converted to human gene symbols, whatever the organism studied; row order is not kept.

Column: 11357_2023_843_MOESM1_ESM.docx-0-Unnamed_1
Caption: cDNA synthesis kits with 500 ng RNA/sample and SYBR green mix from Bio-Rad (Cat# **1**)  Supplementary file1 (DOCX 738 KB)
Genes (17): ACACA ADIPOR1 B2M CCL2 CDKN1A CDKN2A CREB1 GRIA1 GRIN2A GRIN2B IL10 IL6 PPARG SLC16A1 SLC2A4 SNAP25 UCP1
